Paper: PMC13677527
Source: Rummagene, which extracts columns of genes from supplementary tables. Genes are given as human symbols even where the study used another organism, and not in the table's order.

Column: Table_2.DOCX-3-Selective_Code
Genes (5): C6, C3, C2, C5, C4A
